Source: Rummagene, which extracts columns of genes from supplementary tables. Genes are given as human symbols even where the study used another organism, and not in the table's order.

Genes (123): ACO2, ACTA1, ACTG2, ARL4C, ATP1A1, ATP1A2, ATP5F1A, ATP5F1B, CAMKK2, CCT2, CCT3, CCT4, CCT5, DDX39B, DNAJA1, DNAJB11, EEF1A1, EEF1E1, EEF1G, EIF3G, EIF3I, EIF5A, ENO1, FZD7, GIPC2, GNB2, H1-2, H2AC4, HNRNPA1, HNRNPA2B1, HNRNPDL, HNRNPK, HSP90AA1, HSP90AB1, HSPA8, HSPA9, HSPD1, IGF2BP1, KPNA1, KRT13, KRT15, KRT17, KRT40, KRT6A, KRT71, KRT73, LDHA, LDHB, LMNA, LMNB1, LUC7L2, MAT2A, MOB4, MYH9, NUDT21, PCBP2, PCNA, PDHA1, PDHB, PGD, PGK1, PHGDH, PKM, PPIA, PRAP1, PSPC1, RAB14, RAN, RBBP7, RPL10, RPL10A, RPL11, RPL13, RPL17, RPL19, RPL24, RPL26, RPL27, RPL3, RPL31, RPL32, RPL35, RPL5, RPL8, RPN2, RPS11, RPS13, RPS14, RPS15, RPS16, RPS17, RPS18, RPS20, RPS24, RPS25, RPS27A, RPS3, RPS3A, RPS4X, RPS6, RPS7, RPS8, RUVBL1, RUVBL2, SAA2, SEC22B, SERBP1, SERPINH1, SFPQ, SNRPB, SRSF10, SRSF2, SUB1, TCEA2, TCP1, TMED10, TUBA1A, TUBB, TUBB4B, TXNL4A, VDAC2, VIM, YWHAZ
Column: 41388_2022_2255_MOESM12_ESM.xls-zheng-Unnamed_2
Caption: (LTQ-FT-MS) identification. We identified candidate proteins that could physically interact with GIPC2 (Supplementary Table **S5**)  Supplementary Table S5

Genes (1089): AARS1, ABCA1, ACAT2, ACLY, ACSL1, ACSS2, ACTR3, ADD3, ADGRE2, ADGRE3, ADGRG3, ADIRF, ADRA2B, ADRB2, AGAP4, AGAP6, AGAP9, AGO4, AGTRAP, AIF1, AIP, AKAP13, ALOX5, ALOX5AP, ALPL, ANKRD1, ANKRD12, ANKRD16, ANKRD44, ANO6, ANPEP, ANTXR2, ANXA2R, ANXA6, ANXA8L1, AOAH, AP3M1, APBB1IP, APEX1, API5, APOBEC3A, APOD, APOF, AQP9, AREG, ARHGAP11B, ARHGAP15, ARHGAP25, ARHGAP26, ARHGAP30, ARHGAP42, ARHGDIB, ARHGEF35, ARHGEF6, ARID5B, ARL17A, ARPC3, ARRB1, ARRB2, ARRDC3, ARRDC4, ARSJ, ASIP, ASNS, ATM, ATP11B, ATP2B1, ATP5F1E, ATP5MC1, ATP5MJ, ATP5PD, ATP6V0E1, ATP6V1B2, ATP6V1F, ATP8A1, B4GALT5, BANK1, BARHL2, BCCIP, BCL2A1, BCL6, BDH2, BICC1, BIN2, BKGD, BLTP3B, BLZF1, BMI1, BNC1, BNIP1, BNIP3, BOD1L1, BOLA3, BRD10, BRIX1, BRK1, BRMS1, BST1, BTF3, BTG1, BTG2, BTLA, C12orf75, C16orf54, C19orf33, C19orf38, C1orf162, C3, C5AR1, C5AR2, C5orf15, C6orf163, C9orf72, CA12, CARD8, CARS1, CASP14, CASP8, CASS4, CCDC122, CCDC185, CCL20, CCL28, CCL5, CCN1, CCNA2, CCNDBP1, CCNL1, CCR1, CCR3, CD14, CD180, CD2, CD226, CD24, CD27, CD300A, CD37, CD3D, CD3E, CD3G, CD44, CD48, CD52, CD53, CD55, CD74, CD79A, CD9, CD93, CD96, CDC14A, CDC23, CDC7, CDH13, CDK2, CDR2, CELF2, CENPW, CETN2, CFB, CFLAR, CH25H, CHAF1B, CHI3L1, CISD1, CKMT1A, CKMT1B, CLC, CLCA2, CLEC12A, CLEC2A, CLEC2B, CLEC2D, CLEC4A, CLEC4D, CLEC4E, CLEC7A, CLNS1A, CLPP, CLTRN, CMAS, CMC2, CMTR1, CNFN, CNTRL, COA3, CORO1A, COX7A2, CPPED1, CR1, CRBN, CREBBP, CREBRF, CRISPLD2, CRYGS, CSF2RA, CSF2RB, CSF3R, CSGALNACT2, CST7, CSTB, CTAGE6, CTBS, CTSC, CTSS, CX3CR1, CXCL11, CXCL8, CXCR1, CXCR2, CXCR4, CYB5A, CYB5B, CYB5R4, CYBA, CYBB, CYFIP2, CYLD, CYP4F2, CYP4F3, CYP51A1, CYRIA, CYSLTR1, CYTH4, CYTIP, DAD1, DAPP1, DAZAP2, DCBLD1, DCP2, DCPS, DCTN6, DCTPP1, DDIT3, DEFA1B, DEFB113, DEFB118, DEFB4A, DEMA1, DENND3, DHCR24, DHCR7, DHRS1, DLD, DMAC1, DMRTA1, DNAJB1, DNAJB9, DNAJC3, DNLZ, DOCK10, DOCK11, DOCK2, DOCK5, DOCK8, DONSON, DPM1, DSC3, DUSP1, DUSP6, DYNLL1, EBP, ECH1, EFEMP1, EFHC1, EGLN1, EHF, EIF3K, ELMO1, EMP2, ENDOG, ENTPD1, EPB41, EPGN, EPHA7, ERG28, ERP27, ERVV-2, ESCO2, ESD, EVI2A, EVI2B, EXOSC10, EXOSC4, EXOSC5, F13A1, F8A2, FADS2, FAM111B, FAM76B, FAM8A1, FARSA, FASN, FBXL20, FBXL5, FBXO5, FCAR, FCER1A, FCER1G, FCGR1A, FCGR2A, FCGR2B, FCGR2C, FCGR3A, FCGR3B, FCMR, FCN1, FCRL1, FCRL3, FDFT1, FDPS, FEN1, FERMT1, FFAR2, FGFBP1, FGFBP2, FGL2, FILIP1L, FLI1, FMNL1, FN1, FOS, FPR1, FPR2, FRAT2, FRY, FYB1, GABARAPL1, GAPT, GARIN4, GBP2, GBP5, GCA, GDF15, GET3, GFPT1, GFUS, GIMAP1-GIMAP5, GIMAP4, GIMAP7, GIPC1, GIPC2, GK, GLA, GLIPR1, GLT1D1, GLT8D2, GM2A, GMFG, GNG2, GOPC, GPCPD1, GPR108, GPR155, GPR171, GPR174, GPR18, GPR183, GPR52, GPR65, GPRC5D, GPRIN2, GRK2, GRPEL1, GZMA, GZMK, H1-10, H1-4, H1-5, H2AC11, H2AC12, H2AC17, H2AC21, H2AC4, H2AC6, H2AC8, H2BC13, H2BC17, H2BC3, H3C1, H3C10, H3C12, H3C13, H3C15, H3C4, H4C13, H4C15, H4C16, H4C2, H4C4, H4C5, H4C8, HBA1, HBA2, HBB, HBD, HCAR2, HCK, HCLS1, HECA, HELB, HEMGN, HEPN1, HERPUD1, HK2, HLA-DMA, HLA-DPA1, HLA-DPB1, HLA-DQA1, HLA-DQA2, HLA-DRA, HLA-DRB1, HLA-DRB3, HLA-DRB4, HLA-DRB5, HLA-E, HMGB3, HMGCR, HMGCS1, HMGN2, HMGN3, HNRNPM, HOOK3, HOXA1, HOXA6, HRH2, HSD17B11, HSD3B1, HSP90B1, HSPA13, HSPA1A, HSPA1B, HSPA5, HSPA6, HSPB1, HSPB9, HSPE1, HTR1D, HTRA1, HYOU1, ICAM3, IDI1, IFI30, IFI44, IFNA10, IFNA14, IFNA7, IFT25, IGF2R, IGFL1, IGSF6, IKZF1, IKZF3, IL17F, IL17RA, IL18RAP, IL1B, IL20RB, IL2RG, IL31, IL6R, IL7R, INA, ING3, INSIG1, INTS6L, IPCEF1, IQGAP2, IQSEC1, IRAG2, ITGA4, ITGAL, ITGAM, ITGAX, ITGB2, ITK, ITPKC, ITSN2, JAGN1, JAK1, JAK2, JAML, JCHAIN, JMJD1C, JUNB, KAT2A, KAT2B, KAT6A, KBTBD4, KCNA10, KCNA3, KCNJ15, KCNJ16, KCNJ2, KCTD11, KDELR1, KDM7A, KDSR, KIAA0040, KIDINS220, KIF20A, KLF2, KLRB1, KLRC4, KLRD1, KLRF1, KLRG1, KMT2C, KPNA2, KRTAP13-3, KRTAP2-1, KRTAP2-2, KRTAP20-2, KRTAP21-1, KRTAP21-2, KRTAP26-1, KRTAP4-11, KRTAP4-16, KRTAP5-8, KRTAP6-1, LAMB1, LAPTM4B, LAPTM5, LARP1B, LCE3A, LCN2, LCP1, LCP2, LDHA, LDLR, LGR4, LHFPL6, LILRB2, LIN7A, LITAF, LOX, LPCAT2, LPCAT3, LRIG3, LRRC37A, LRRC37A2, LRRK2, LRTM1, LSM6, LSS, LST1, LTB, LY6G5B, LY75-CD302, LY86, LY96, LYN, LYST, LYZ, MAN1A1, MAP3K1, MAP3K5, MARF1, MBD4, MBNL1, MBNL3, MCAM, MCEMP1, MCM3, MCM6, MCM8, MCTP2, MDM2, ME2, MED21, MEF2C, MEFV, MEGF9, MFAP5, MGAM, MGAT2, MGAT4A, MICOS10, MISP, MIX23, MLLT11, MME, MNDA, MOB3A, MORC3, MPEG1, MPZL2, MPZL3, MRM2, MRPL33, MRPL37, MRPL50, MRPL51, MRPS21, MS4A1, MS4A12, MS4A6A, MS4A7, MSMO1, MTCH2, MTERF3, MTHFD1, MTHFD2, MTMR10, MXD1, MYCT1, MYO1F, MYSM1, NABP1, NACA2, NAIP, NAMPT, NANOGNB, NBPF10, NBPF14, NBPF9, NCBP1, NCF1, NCF2, NCF4, NCKAP1L, NCOA1, NCOA4, NDRG3, NDUFA12, NDUFA6, NDUFA9, NDUFAB1, NDUFAF2, NDUFAF4, NDUFB3, NDUFB7, NEDD8, NGDN, NHSL2, NIBAN1, NID1, NIF3L1, NIN, NIPSNAP3A, NKG7, NNMT, NOSIP, NPC1, NPC2, NPIPB11, NPTN, NQO1, NSDHL, NSUN5, NT5C, NT5E, NTAN1, NUAK2, NUBP2, NUFIP1, NUMB, NUP205, NUP62, OAT, OGFRL1, OLFML2A, OLR1, OR10D3, OR10X1, OR12D3, OR1D2, OR1E2, OR1L3, OR1M1, OR2A4, OR2AG1, OR2F1, OR2M3, OR2M5, OR2M7, OR2T12, OR2T8, OR4C46, OR4C5, OR4C6, OR4D6, OR4F17, OR4F21, OR4M1, OR51T1, OR52B2, OR52N5, OR5AK2, OR5F1, OR5K1, OR5M9, OR6T1, OR7G3, OR8H1, OR9G4, OSBPL8, OSTC, OXA1L, OXNAD1, OXT, P2RY13, P2RY14, PARP15, PARP8, PBDC1, PBK, PCDHA5, PCDHA6, PCDHB10, PCDHB14, PCDHGA10, PCDHGA5, PCDHGB5, PCNA, PCNX1, PDCD4, PDE3B, PDE4B, PDIA4, PECAM1, PEG10, PELI1, PF4, PF4V1, PGAM4, PGD, PGK1, PGS1, PHF21A, PHIP, PI3, PIERCE2, PIGT, PIGW, PIK3AP1, PIK3CG, PILRA, PIP4K2A, PLAAT2, PLBD1, PLCB2, PLCL2, PLEK, PLLP, PLPP1, PLXDC2, PLXNC1, PNMA1, PNP, PNPO, POLR2K, POLR3K, POMP, PON2, POP4, PPBP, PPIAL4C, PPIAL4D, PPIAL4E, PPIAL4G, PPIC, PPP1R14C, PPP1R15A, PPP1R3B, PPP3R1, PPP4R4, PRDX1, PRDX3, PREX1, PRF1, PRIM1, PRKACB, PRKCB, PRM3, PRNP, PROCR, PROK2, PRR15L, PRSS8, PSAT1, PSENEN, PSMA1, PSMD9, PSMG2, PTCD2, PTGFRN, PTGR1, PTGS2, PTPN22, PTPN4, PTPN6, PTPRC, PTPRJ, PTTG1, PXDC1, PXK, QKI, R3HDM4, RAB25, RAB27A, RAB29, RAB39A, RAB8B, RABAC1, RAC3, RASA2, RASGRP1, RASGRP4, RASSF2, RASSF3, RASSF5, RASSF9, RBBP7, RDH11, REEP5, REL, REPS2, RESF1, RFC4, RFPL4A, RGS18, RGS2, RHOD, RHOT1, RIOK3, RIOX1, RIPOR2, RLIM, RNASE6, RNF125, RNF144B, RNF39, RP9, RPA2, RPL36, RPL36AL, RPS13, RRM1, RRM2, RSPRY1, RSRP1, RTL8B, RTL8C, RTP4, RYBP, S100A10, S100A11, S100A12, S100A9, SAA4, SAR1A, SART3, SAT1, SATB1, SBF2, SCAND3, SCD, SCD5, SCNN1G, SCPEP1, SDF2L1, SEC61G, SEL1L, SELL, SELPLG, SENP6, SERINC1, SERPINA1, SERPINA3, SERPINB1, SERPINB13, SERPINB3, SERPINB4, SERPINB7, SETX, SFRP1, SGMS2, SGPP2, SIGLEC9, SIRPB1, SIRPG, SKA2, SKP2, SLAMF6, SLC12A6, SLC25A37, SLC30A1, SLC35B4, SLC3A2, SLC40A1, SLC4A7, SLC6A6, SLC7A11, SLCO4C1, SLITRK6, SMAP2, SMCHD1, SMG1, SMS, SNAPC1, SNCA, SNRK, SNRPD1, SNRPD3, SNRPE, SNRPF, SOD1, SORL1, SOS2, SPARC, SPCS3, SPOPL, SPRR1A, SPRR2G, SPTLC3, SPTSSA, SQLE, SRGN, SRP14, SSH2, ST8SIA4, STARD5, STAT5B, STEAP4, STK17B, STK40, STRAP, STT3A, STUM, STX11, STX19, STXBP1, SUB1, SULT1B1, SUMO1, SUMO2, SYNJ2BP-COX16, SYNRG, SYPL1, TACO1, TAGAP, TALDO1, TARP, TAS2R31, TAS2R4, TAS2R5, TASL, TBL1X, TCEAL8, TCEAL9, TCP11L2, TENT5C, TERF2IP, TESPA1, TET2, TEX47, TGFBI, TGFBR2, TGM1, THEMIS, TICRR, TIFAB, TIMM13, TIMM21, TIMP1, TLE3, TLR1, TLR3, TLR4, TLR6, TLR8, TM2D3, TM4SF1, TM6SF1, TM7SF3, TMEM107, TMEM109, TMEM140, TMEM14A, TMEM154, TMEM160, TMEM244, TMEM270, TMEM50A, TMEM69, TMEM71, TMEM97, TMX3, TNFAIP2, TNFAIP6, TNFRSF1B, TNFSF10, TNFSF13B, TNPO3, TNS4, TRAF3IP3, TRANK1, TRAPPC4, TRAT1, TREM1, TREM2, TRIB3, TSPAN13, TSPAN3, TSPYL5, TUBA1B, TUBB, TUBB1, TUFT1, TULP3, TUT7, TXK, TYMS, TYROBP, UBE2D1, UBE2S, UBE2T, UBR2, UBXN2B, UBXN6, UNC119B, UPP1, UQCC2, UQCRC2, UQCRH, USP15, USP18, USP3, USP32, UTP11, UTRN, UTS2, VAMP3, VANGL1, VASP, VAV1, VCAN, VDAC2, VGLL3, VKORC1L1, VMP1, VNN2, VPS29, VPS52, VPS72, VPS8, VTI1A, WAS, WDFY3, WDR53, WEE1, WFDC6, WHR1, WIPF1, WSB1, XBP1, XKR3, XPO6, XPOT, XRCC2, YIPF2, YJU2B, YPEL2, YPEL3, ZBED2, ZDHHC18, ZEB2, ZFAND2A, ZFP36, ZHX2, ZNF174, ZNF24, ZNF267, ZNF292, ZNF33A, ZNF548, ZNF563, ZNF652, ZNF675, ZNF69, ZNF699, ZNF705A, ZNF705D, ZNF735, ZNF768, ZNF780A, ZNF841
Column: 41388_2022_2255_MOESM11_ESM.xlsx-sheet1-Unnamed_1
Caption: 1264 genes that were significantly differentially expressed between GIPC2-overexpression and Control groups (Supplementary Table **S4**)  Supplementary Table S4

Paper: PMC9054671
